Paper: PMC4466632 (part 1 of 2)
Gene lists read by software from the paper's tables and supplementary files (Rummagene). Names were converted to human gene symbols, whatever the organism studied; row order is not kept.

Column: oncotarget-06-6535-s003.xls-specific-normal-AADACL3
Caption: gene pools (Figure 3B). The total and specific 5hmC-containing gene lists are shown in **Supplementary Table S2**
Genes (978): THBS1, C1QTNF3, LUC7L, ZNF461, DDX42, ARHGAP45, MXRA8, SULT1A2, RGS19, CYP2C19, ZMYND19, ASB15, SYNGR1, PPP1R12C, CFHR3, SUCLG1, SDC4, EHD1, OR4C3, CFAP144, SIRT2, PIWIL1, LSR, PLIN2, WIF1, TTLL3, ABCA2, RTL4, CTNNAL1, ADI1, H3-3A, EHD2, PSMA6, PODNL1, LY96, NBN, EIF2AK3, C5orf24, UBE2D1, KCNH8, MBD3, TRIM38, ITGB1, UCKL1, CHD5, TIAL1, SMC1A, TMC8, EMILIN1, SLC16A5, ABO, GPN2, LRAT, ZNF280B, MMP1, SLC4A10, CFAP44, TF, RGS16, SKIL, POLR1D, ZNF281, PSMC3, OTUD6B, BCAR1, PRP4K, MCF2, L1TD1, TERF1, FAM91A1, ERCC5, APOBEC1, P3H1, POLM, AMPD3, GDNF, BLCAP, IFT38, LPAR5, TSEN54, PARM1, ZNF85, ADCY4, ZNF467, DAPL1, DCUN1D4, DDX17, APOC2, CARMIL3, C6, TMEM240, HSD17B14, PARP2, SPNS3, GFI1B, TTC24, UBALD1, METTL21A, ANKS3, RAB9A, RPS19, MZT2B, SKIC8, RBM42, ZBTB37, KLHL13, TMED8, CPNE7, PLA2G2C, LAT, SUV39H2, BAK1, RIT1, SYNGAP1, ACTR10, NSL1, ZMYND12, ZFP90, PRDM14, GUCY1B1, PRDX1, PPP1R27, SEC11C, RLF, HTR5A, ATXN7L2, ZBTB5, SLC35G2, SNRNP27, PDE1B, ZNF564, RPP25, EMILIN2, RHD, KIF26A, ARF4, DGCR6L, AP1AR, MMS19, POLDIP2, ITPRIPL1, LDHAL6A, KIF2C, PKD1, NPTX1, NRGN, GOT1L1, GABRQ, NHP2, RNH1, C2orf69, PSRC1, LDHC, NLGN3, PRDX2, BTBD19, BSDC1, ARL1, NMB, CLDN5, PNPLA7, ECM1, GPR160, IL20RA, TLCD3B, AHR, STAMBP, MAGOHB, PAF1, NOL4L, PRKCG, COLEC10, B3GAT3, CHMP2A, CCDC126, CNTD1, TTLL8, LSP1, B4GALT6, DISP2, YARS1, INTS5, CENPT, RANBP3L, UAP1L1, SPDEF, LRRC8C, SNAPIN, CENPC, SERPINA10, AMOTL1, TECPR1, OR1B1, C3orf38, GEMIN7, CFAP298, RCN3, MOB3C, RHBDF1, MAGEA11, MS4A13, ZSCAN4, MIS12, POTEF, TUSC1, MTFMT, ILKAP, TMEM44, PRAMEF5, ALYREF, RPTN, SIX2, RUFY4, TRIM23, HYI, MAP7D1, POLR3H, UBE2G2, MCAT, PKD2, C1orf159, CTDP1, TRIM71, PANX2, RECQL, NPR2, ADGRA1, TTLL12, CHORDC1, RBCK1, PLEKHA8, SLC2A6, GLMP, CHTF8, DHRS3, SPTBN5, LY6G6D, NDUFA8, GLUD1, LMBR1L, KIF27, PMVK, ZMYM6, RASGRP4, GML, ALKAL1, TMOD1, UBP1, BPIFB1, YIPF1, ARMC6, TRAK2, ZNF142, HASPIN, HNF4G, INPP1, ZNF337, CIPC, DGKA, SRGN, HOXD9, CHRM1, NARF, PAOX, SLPI, TRAPPC6A, ADAMTSL4, SPN, NDUFC2, BORCS7, TBC1D3H, BCL2L14, KCTD2, MIEF2, FEZF2, TROAP, CNDP1, TRIM39, SRD5A3, HGFAC, EGFL7, UCK1, FAM53C, HSCB, SLC35C1, HYAL1, ALDH18A1, DCXR, TMEM170A, SPATA31H1, XK, PARL, VSIG10L, PRSS53, GTPBP2, CIB3, CTSF, SUMO3, WFDC6, CFAP69, CDV3, SCT, TMEM106C, KCNG3, MIGA2, NOLC1, GADL1, CHM, DNTT, ZFTRAF1, COL16A1, TESK1, OSBPL7, LIN28A, RD3, ZNF691, RBMXL1, RBM3, AIF1L, CABLES2, GLRX2, RIGI, TNIP2, BEND4, KIAA1143, MED28, NDUFB5, MLC1, LMAN2L, DMPK, ERI2, UHMK1, GAS2, PPP1CA, BCL6, COX7A2L, GATC, PTGES3, E2F4, KCNH2, C2orf81, GAGE12J, ASPA, SERPINB8, RSAD2, ADAM32, DBNDD2, FAM47E, CIRBP, BOLA3, KCNG2, PPIAL4G, FSHR, CDC123, MKNK1, CLPTM1L, PHF13, FBXO43, CD74, PPA2, SLC29A1, MBD3L4, LCN15, ADAMTS4, TADA2A, ATP6V1G1, FBXO38, C4orf50, RAB3A, DOK2, NOSTRIN, ISLR2, DDB2, SIPA1, CSPG4, ECSIT, OR5P3, PFKFB1, SCYL1, SDR9C7, SIAH3, TBC1D3, SRP54, OR51F1, RUMY1, AAGAB, SCRN2, KLHL21, TBL1Y, ZNF25, CLVS2, MTG1, PRDM4, NUDT14, OTUB1, TRIM40, SPSB4, HOGA1, PHTF1, RGL3, PPFIA3, LSM3, ZNF699, WDR35, HEPHL1, NUP58, DRC11, AMER3, LAIR2, KCNQ2, TMEM190, PTGER2, WDR1, ZAN, LIG1, LFNG, PTPN7, GRTP1, MPIG6B, ULBP3, TOMM70, YTHDF3, ZMYM1, RPAP1, ANP32D, SCYL3, FASN, COL27A1, LONRF3, MOV10, ZCRB1, TFIP11, LOXL3, MAP1LC3B2, ILF3, SRC, SLC16A3, DUSP11, DSCC1, GCNT2, HCLS1, ZNF287, HMGCS2, MGAT2, LIPI, MAN2A2, BTK, MPP4, CHD1L, CATSPERG, TMEM259, PLLP, SLC1A5, ZBED4, IQUB, DCTPP1, RIBC2, VPS4A, ATP1A2, ZNF24, SELENOS, CLK1, ZNF135, RIMBP3, FAAH2, PPL, ENTPD8, SPATA31F1, AP5S1, ZNF57, CFAP141, NDFIP1, IL17B, STC1, DBNDD1, MID1IP1, CDH5, C15orf61, PSAP, PFKP, CAPN9, TNP2, ACAP3, HAUS2, SLC5A5, AARS2, LGALS12, PPP1R14A, OR51V1, METTL5, ABCA7, TMEM207, FOXF2, ING1, NUDT18, GCDH, CPAP, CPB1, MEOX1, IRAK1, ZBED5, NOL12, TFAP2D, GXYLT1, RPL21, IRS2, C10orf71, TEP1, CHCHD1, CENPK, ARHGAP30, QPCTL, UGDH, HTR3B, NMNAT1, OR5L2, ISOC2, NHLRC1, VCF2, TTC16, ASGR2, IRF7, TMEM126B, TENT5B, MLYCD, COX7B, TRIM8, NLRC3, SLC7A13, TMEM161B, POTEB, CERS2, PRAME, UBE2J1, SARS2, PCSK7, RPP30, SLC7A5, THAP5, HTRA3, PLK4, KLC4, TSKU, RUNDC3A, GABBR1, WTIP, TOP3B, WNT11, RILPL2, TMEM216, FAM174A, PCSK1N, COG8, CDH15, ZNF688, TLE6, KDM4A, CDH20, GINM1, TRIM9, CLEC9A, STING1, ACOT2, LIPA, VAMP7, DYRK1B, AGTRAP, COQ3, S100A16, TRNT1, NUFIP2, ZNF597, LIN7A, IMPA2, RNF170, RAB11A, NUDT17, CASC3, DHFR, ERCC6L, CKAP4, DYTN, MAB21L4, SSRP1, TRIR, PIAS4, SIGLEC11, ZNF517, KAT5, TMEM267, RBKS, ATOX1, SEMA3B, SNU13, ZNF334, CD52, IL27, NFKBIA, CFAP47, MAN2B1, FKRP, STAT5A, RAC1, KLHL25, GUCA1B, RRP15, SYTL1, ZNF416, U2AF2, GPSM1, TXNRD2, IMP4, SMTNL1, KLF16, CLEC3B, SETD1A, SPDYE5, ABCB7, GHRL, MBNL3, CNRIP1, EEF1D, LSM5, KIAA0513, CCDC186, FCMR, RMND5B, CAPN15, CENPH, SEL1L, SLC9A4, MAPKAPK3, GLT6D1, ZFYVE28, C9orf50, TRPV5, ATP6V0C, RIOK3, LAMTOR5, BHMT, MORN2, BMP5, GPR162, ZCCHC9, CSK, SNPH, LCAT, KPNA7, IL40, FAM149A, YIF1B, MUC4, OXCT1, CPT1B, NUDT5, BLOC1S6, MTRFR, NDUFB1, WDR46, ZDHHC13, DPH7, PSMG2, FBXL22, PTH1R, GPKOW, TMEM87B, POLR3GL, SPC24, HPS3, CYP2A7, TOR4A, DTX4, PNLIPRP3, BPY2, FSD1, HEYL, MYO1A, MGST2, NAPA, GABRG2, RPL24, SLC29A4, CCNG2, GFUS, CSRNP3, IFT56, CLDN11, PROK1, SESN3, CFAP92, UNKL, NOA1, VAT1, ITPA, NOP2, SYCE1, ADAM28, IFNAR1, CD59, EXOSC1, SLC17A1, MYLK2, CANX, CNNM1, ZNF747, DUSP10, ENTREP1, SATL1, SLC1A1, GDI1, MTFP1, PZP, CEL, SEC23A, HINT2, CYP2D6, ABTB1, DSG2, DBN1, SLC25A10, TBX15, EIF4E1B, NOSIP, SERPINF1, HSPA1L, MBD3L5, SEC61A2, TTPAL, TMEM141, ZNF837, YARS2, ZNF562, GAL3ST4, OAZ1, ZC3HC1, NUDT10, ACAT1, PNPLA6, ABCC3, TRPA1, MYCT1, NXPH2, CALM1, YBX3, CCDC106, KCTD7, CANT1, ZNF586, C1orf174, HARS2, DOC2B, CRIPT, EEF1A1, NBR1, IMPG2, HHLA2, MED19, TRIM13, ARHGAP1, SIK1, RPUSD2, INTS10, TM6SF1, PRAM1, OR2S2, EFHB, HNRNPL, ZFPM1, KIFC2, PPM1G, TOM1, RXYLT1, MAPDA, IBA57, SOX9, MEIOC, R3HDML, HMBS, PPP1R10, ADH5, EIF1, TMF1, PUF60, PYGO1, MTPAP, CEP170B, AARSD1, OR10H5, TMEM91, PSMB3, DNAJA2, TRPC6, LGALS3BP, NXNL1, CAMSAP3, CD164, ECE2, ZSCAN10, PRPF38B, SPTLC3, USP30, VAMP4, ABCC11, LENG8, GADD45B, FFAR2, TARM1, POLE, ATP2A1, SPARCL1, HOXC4, CASP6, MRPL39, AADAT, PTRH2, WDR5, SPMIP10, TCL1A, DPAGT1, TAF6, SLC16A4, ASB1, LPXN, GNAI2, SLC35D2, CYB5R3, ACP3, CEP72, ARSH, ZNF700, COL6A1, YY1, KRT17, LENEP, ZIC4, SOD1, CFAP73, NOB1, CD82, JUND, TRIB3, SIRPB2, TPSAB1, TPM4, BACC1, CFAP263, LRRC61, ASB16, PABIR2, APOBEC3F, ATP4A, MELTF, DNMT1, GBP6, SH3BGRL3, ADPRHL1, PTBP1, KDELR2, MX1, RPL17, ZNF474, ABHD8, GHRH, ZNF267, BLOC1S2, WFDC1, TTC39A, GFPT1, AKAP8L, NR0B1, ZBTB11, SLC5A11, NUFIP1, INHBC, B3GNT8, SLFN12, TBC1D22B, FBXO6, VWA7, SLC4A2, DDX41, P2RX1, IL1R1, NAB1, LIX1, SPATA45, SPRR4, BIRC2, MED25, CYB5D2, CATSPER2, FCGRT, GRIN2C, KLHL38, FRG1, ACAD9, MRI1, TRIM69, PPIAL4C, EPOP, CGGBP1, TSPO, ZNF584, TEKT2, ZNF224, JPH2, TMCO1, KPTN, TIPIN, ZMAT5, FLT4, SRSF7, THSD7A, SIRT7, ASPNAT, CNP, TUBGCP2, AKT1, DYNLT2B, ZFP82, C20orf173, SLC4A1, FGF10, CD70, OCSTAMP, RNMT, ZDHHC18, ADCY3, CRYL1, LAIR1, MN1, KCNK3, FAM219B, GATAD1, ASIC4, CMAS, DYNC1LI2, ERMAP, CD40LG, CTHRC1, CASTOR1, EXD1, MLST8, ZNF404, TTYH2, ZNF512, CD8B, ZNF20, NANOG, LRRCC1, MMP24, PCSK1, KRTAP2-1, VPS72, OLFM3, PDLIM7, TLE5, PTPDC1, RTF2, TARP, CFAP91, ATP8B3, C1QTNF12, MYH7, C1QBP, CYGB, KRT6C, RGS9BP, RNF125, TXLNA, ANO6, WHAMM, TMEM51, AJUBA, RPLP0, WDR31, B3GALT2, CNOT3

Column: oncotarget-06-6535-s003.xls-specific-abnormal-A2LD1
Caption: gene pools (Figure 3B). The total and specific 5hmC-containing gene lists are shown in **Supplementary Table S2**
Genes (2391): NYX, SEC22A, COPRS, HSPA9, RBM46, ZNF519, FOXJ2, ZNF383, DHPS, CBLL1, BTBD8, PSTPIP1, SDSL, CD72, SMARCD3, PDK4, IRF8, ZNF227, ITPRIP, EXOC3L2, CYP4F11, DNAAF19, VPS54, CCDC137, LAPTM4A, TMEM270, ZNF280A, IL17RA, INTS3, AAR2, PYGL, ATPAF1, DDAH1, BPGM, STAMBPL1, C1QL2, FRRS1L, NCCRP1, CWC22, SLC38A11, TRIB1, GTF2A1, HEXIM2, TMEM183A, TTLL1, CTCFL, TACSTD2, CTR9, PEA15, RTCB, TAP2, MACC1, EIF3M, MSL2, CTSC, FSAF1, ZNF274, TAS2R5, PDILT, MTRR, ERCC8, GAB4, INPP5J, ZNF676, CBR3, KRT81, TLCD4, GSG1, PTGFRN, DLG3, NUDT9, ZFP57, FAM151B, DCP2, JKAMP, KCNC2, SNX16, FGFR1OP2, CLU, ZNF573, PDHA1, CLPSL1, DNAJC18, ZSWIM4, CLDN1, PGBD1, BFSP1, TRPM1, MISO1, EFCAB12, TEN1, OLFML2B, LGI1, PAN2, FHIP2B, CEP95, NLRP3, RBP1, HBEGF, SLC35B3, C9, DIPK2B, TNC, BICDL2, POGLUT1, SCAND3, NFRKB, PNOC, C12orf56, AMD1, TBX3, HHIPL1, ZNF829, HHEX, FKBP1A, HIBCH, CSNK1G3, SNX11, PDSS1, COPS5, NDUFS4, CPSF6, RHPN1, PPM1B, OC90, CELA3A, INSYN1, GCK, ANKEF1, PRUNE1, MEIS1, SEC22B, LOXL2, MMAA, TBCB, ASGR1, RDH10, FAT2, CCND1, SCG5, SLC15A1, ERP27, OR1I1, RTN4RL2, VWF, TANK, CLEC4C, FKTN, COPB1, OTUB2, VAMP2, ZNF440, WWTR1, SPATA31A5, MRPL45, RGS17, POGLUT3, OVGP1, ZDHHC4, CCS, GALNT16, ZFAND2A, SSU72, COMMD5, THG1L, OR4E2, PRMT8, POLD3, ASNS, AMN1, IPO13, CSF3R, F12, NEURL1, SLC1A3, FAM221B, SMC5, RPS6KA1, MOGAT1, ZNF124, ADAM18, TSPAN14, FGF4, PLA2G4A, C2, ZBTB21, RNF19A, NEMP2, FNDC9, URI1, GTF3C4, RFC5, PGRMC2, KDSR, RFC1, TPRX1, SIGLECL1, CYB5R1, PIK3CA, PARD6G, MYH6, HTN3, GFM2, FAM131A, ITGB6, KDM8, IL19, RLBP1, PGM3, PCLO, XAGE3, SLC7A2, PSMD6, BGN, POLR3D, SLC47A1, IL1RAP, GOLT1A, GPM6A, CCDC22, C9orf78, AQP9, CCT6B, MS4A12, PSG5, ZNF443, LRFN1, PHF14, C11orf16, OARD1, OTUD3, SPATA31G1, JAKMIP3, ZDHHC23, ZNF560, MRPL35, DNPEP, MARF1, MMP27, QRICH2, SAMD13, UPF3B, KIFC3, CDKN1B, CPNE2, ZNF485, DNAH1, PROM1, VSTM2B, APOBEC3H, DCBLD1, ZNF587, THOC1, KLHDC1, TMEM236, VCX2, BDKRB2, CSTL1, ACER1, API5, PDCL3, GPX7, AKAP11, CCDC102A, MSANTD2, C11orf65, ASZ1, CFI, MAK16, PPP1CC, CASQ1, CCDC3, ZFP1, WSCD1, NOXA1, RBP4, LEMD2, GPR3, NEK8, LGALS7B, CCDC142, ZNF625, OR6C74, INSIG1, TEPSIN, BUD13, DERL2, SPRING1, TMEM163, OGDHL, GIPR, WNT9B, PAIP1, BAG1, SHCBP1L, BZW1, PRKAR1A, NTN4, KRABD5, DUOX2, PIGS, CRYBA1, FAM234B, LEFTY1, SUSD5, ALG14, TOR1A, GJA10, ABCF1, TMEM255A, RFPL4A, EMCN, BBC3, RAB20, HOXB2, CEMIP2, SYT16, SEMA3A, C19orf44, LYRM9, AKR1E2, CORO6, HCK, RBM8A, GRIPAP1, LSM2, CYREN, ANGEL1, AK2, IQSEC2, TBC1D13, CLDND1, LIMK2, SMIM12, PPWD1, CTXN2, HTR6, METRN, CYFIP2, POLR3G, ITGAD, PDZRN4, TCEA3, SPRTN, TMEM59, STK26, ITGB3, RDH11, RMDN1, TBC1D9, BTBD17, ENDOU, S100A13, SLC25A4, MICAL2, TMEM138, COL4A3, APOD, RASSF4, ZNF761, L1CAM, EEF2KMT, SLC7A10, MCCD1, BUD23, SPESP1, CLCNKB, HORMAD2, IL1R2, RCSD1, KCNJ9, METTL22, GINS1, FLI1, GPR108, RNPC3, SNX10, GATA6, LIG4, TNFSF12, CHEK2, CFAP210, TGM2, SERPINH1, PDCL, H1-8, ACOX1, HSP90B1, DLX6, STAT6, ZNF333, PPP4R3A, KIFBP, B4GALT5, FLYWCH2, FGD2, UBA3, LRRC70, TOLLIP, IGSF22, HMG20B, AS3MT, NOX4, ITK, MRPL32, NID2, VCPIP1, SRP72, C4orf17, TEDDM1, IFT88, ZNF839, ZBTB24, EPM2AIP1, HTR2B, CEACAM7, STX6, R3HCC1, TSLIG2, SYF2, ZNF331, GALR3, RNF103, NUP62CL, KARS1, METTL8, MALSU1, ZPR1, C5orf47, RPP14, DNAJC12, SLC44A1, NFATC2IP, UTP3, HEXB, TNFRSF10D, PIK3R4, SPX, TYR, SPACA9, ABHD11, VANGL2, MPP2, CREBZF, OTUD1, ACTL6B, NAE1, SYT11, GOSR2, SNN, DUSP9, DYNLT5, RWDD4, MAGIX, PLXNB1, TMEM168, SMAGP, GSTCD, CKLF, SOX11, NDST1, LANCL1, KRABD2, OR6B3, TSLIG3B, ITGA7, SPI1, POLR3C, PLCD3, GALR1, GARIN4, SLC35F5, GUCA1A, SERTAD2, CREM, ATL1, SCO1, SVBP, UBL4B, LY6G5C, DROSHA, BDH1, ARAP3, AKAP14, GLI1, MSL3, SFTPA1, SRRM3, HAUS4, LCK, BRD9, ARTN, KDM3B, DPPA2, CCDC34, HSH2D, NIPSNAP2, CPED1, FAM162A, SAXO5, UTP11, RNF217, NUP155, FOSB, FBXO9, SPATA31A3, CDKN3, IRF4, ZNF75A, NMI, SECISBP2, CORO2A, TASOR, NFAM1, LDHA, NEU3, CX3CR1, ACOT13, GJB7, FBXL14, ERBB2, CD80, DNAJC30, ATP6V0D2, POP1, TTF2, RBM12B, PRPF31, MTR, RFK, RGS10, CPXM2, SLC52A3, QSER1, DBF4, ANKRD2, PPP4C, PDCD1LG2, SLC26A4, MLN, NUDT2, CARD8, SEPHS2, IGSF9, RAD51AP2, TRIML2, OMA1, LPIN2, ACSF3, RND1, SNW1, SLC25A27, USP35, ZNF683, ZPBP, DPYSL5, PRKCD, UCP1, MED12, TTPA, RP1L1, GHDC, BCL7C, RESP18, KRT86, WIPF1, HDAC3, DPP3, CNGA3, DNMT3L, SLC15A4, AMMECR1L, NEMP1, BCO1, CCDC43, IFNG, TMEM273, FAM90A10, SLC25A31, TEKTL1, MPPE1, BCL9L, CT55, EMILIN3, ICAM1, SHISA5, FITM1, TMLHE, RABEPK, UPP2, KLK6, STYXL1, PARP16, RASA2, ANGPTL6, VWC2L, ERICH4, ARHGEF15, PLAAT2, CALCOCO1, HIKESHI, ANXA5, PNMA8B, OTUD4, SPRED1, GNB5, B3GALNT1, PKD2L2, TMEM87A, ZNF225, ZNF552, ANO7, HDAC1, LGALS7, TNFAIP6, FBXO41, ZNF350, LRP2BP, STPG1, ZNF823, NOM1, PROCR, CCDC91, FAM171B, HAUS1, ARHGAP11B, FRG2, TRIM77, MPPED2, MBOAT4, MRPS6, CSRP2, KBTBD2, JAG1, OR5J2, LEF1, ZNF765, SRRM1, ZNF471, HACD1, PFDN5, FAM135A, NDNF, CD160, RAB11B, KCNH4, TSGA13, KLHL32, OR13C2, PRDX4, LACTB2, EOLA1, ABTB2, SP140, FHL2, C1orf141, SETDB2, ARL4A, BEND2, HS3ST2, DHX32, SLC22A15, SPATC1L, ARL6, KRIT1, CDC7, KCNK12, SLC25A28, DPP4, ADGRE2, ASB18, DTX3, CLN3, CEP170, PSMD11, FAM3D, GATA3, MTNR1B, ZNF528, STX16, CNTN2, TXNDC5, C2CD4D, PRPS1, VPS33B, SFXN1, HOXB1, HELLS, FRMPD2, ALG10B, TOP2A, GBP7, ZNF511, CARD14, NAALAD2, CEP126, MACROH2A2, RAVER1, OTUD7B, ZNF169, HORMAD1, TTC4, PRICKLE4, NEFL, RBM48, CLIC5, GNS, AMHR2, RGS8, ADAM9, STX3, CYP2F1, CHIC2, FEZ1, CPSF4L, WSB1, ZNF592, GDAP1L1, ERICH1, ERLIN2, RBMX, CCL17, MRPS28, KRT222, LAMB3, IFIT3, UBE2E3, P4HA2, MRAS, CBX2, TSLIG3A, C22orf42, CTSK, SRP19, C6orf52, EVA1A, CRHR2, SHANK3, DHX40, MMP8, ADPRM, TSPAN32, DERL1, COL17A1, MTCL1, ZNF843, ZNF662, PCBD1, SCCPDH, EEF1E1, BTG3, DNAI7, GSS, KRT35, SP100, AP3M2, ICA1, ATAD1, DVL3, APOL6, RNF31, SCUBE2, ARPP19, FOXF1, PIK3R6, MAPKAPK2, SH2D6, GLI2, ERO1A, NPNT, SNCA, IRF9, EIF2AK1, DYNLL1, KIN, PSAT1, HS6ST2, LGALS9, KLK7, FIGN, PI4K2B, CRX, TNFSF11, DUSP12, ARHGAP31, DRD1, FTCD, DEPDC7, ARRDC3, EXT2, CALU, KLHL24, NRBP1, ARB2A, HMCES, USH1C, TRIM66, TDRD5, USP5, CCM2, HLA-DQA1, BAG3, LURAP1, ANKAR, PSMG1, B3GALT1, HGF, FYCO1, ZNF419, CLCNKA, CST3, POFUT3, EREG, CCNYL1, SPP1, UCMA, CLSPN, RORB, PLS3, FBXO40, SLC9B2, B4GALNT1, LGALS1, TMC3, ELSPBP1, ANKRD34C, GPR15LG, BMP2K, AXIN2, MRPS16, NOTO, SPPL2B, SCN3B, EMC7, SVIP, MIP, SLC27A6, EPHB6, SARNP, SERTAD4, B3GALNT2, HLA-A, STYK1, EXPH5, IRGM, ZNF264, GYG1, RHOV, SMAD2, ISG20L2, MGAT5, CXCR1, SDF2, ZNF136, CCR9, TRPV4, IFT25, MAPRE3, ZNF503, EVA1C, SYPL1, THAP8, RNF19B, HSP90AB1, ALG8, RING1, CCDC88A, NPW, KBTBD11, TMEM231, HILPDA, CDHR3, IGF1, LECT2, ZC3H10, RAB2B, NUCKS1, ANTXR1, ARPC5, CYBRD1, CCNO, ZFHX4, PLSCR1, MAP4K5, CLIP3, SEZ6, HSPD1, SLC5A2, RPL38, PPT1, PPM1K, MESD, SH2B2, CCDC13, DHRS9, SETD7, ARHGAP17, PRAMEF8, SOX1, PLCB2, NSUN7, FMO5, BTG2, SLC9C1, SDHAF3, ARHGAP42, ARHGAP9, WASHC5, ABCG1, HNRNPA2B1, SCN4A, NSMCE1, GYPC, LRP3, YY1AP1, CDK13, MAP3K3, SNRPD3, REC8, AFAP1L2, DGAT2L6, DAW1, SLC25A36, MAST1, CYB5D1, NUP35, GTF2B, CCDC42, HNRNPA3, SMAD1, ME1, BBOF1, IKZF1, ATP6V1C2, NUDCD1, MUSK, ELOVL4, CR2, RWDD3, CD6, KRTCAP2, P2RX4, OLFML1, FBXO3, ERICH5, PLEK, SPEG, DPY19L2, TCEAL5, FAM20A, FCRL4, SPACA3, ZNF219, FOXM1, ARL11, OSCP1, SLC25A34, DUSP4, SLC16A8, CA6, CD4, MCM3, MOCOS, CD53, TPPP2, TAS2R16, SPNS2, CCR7, FCHSD1, RABIF, HMGCR, RNF207, ZFPL1, MTRF1, SC5D, MINDY2, C17orf58, SENP1, METAP1, SLC34A2, ZNF285, ATP5PF, EIF2S2, GDF9, MRGPRX2, FMO2, MYH4, RASGEF1B, MIER3, CPEB4, STRADA, PSD2, OR1L4, GABPB2, EMC8, ANKMY1, TCP1, KLRF1, SH2D3C, RFFL, RBFA, SEMA6A, NUF2, LMO7, ANAPC16, RFX7, ASCL2, PPP1R21, TMOD3, FBXO8, CALB1, BBS2, NMNAT2, KRT73, PPIP5K1, SLC9C2, CDX2, NAT10, ZBED11, ZC2HC1B, SSX7, TBCCD1, ZNF324, MRPL57, CSHL1, SLC30A4, KPNA5, CLEC7A, ARHGEF19, GP5, ASNSD1, SHISAL2B, DPM1, OPA1, ADGRF3, MT1A, TPI1, BCL11B, ZBTB2, LCP2, GPR21, DNHD1, GPNMB, EEF1AKMT1, ZSCAN20, EIF5A2, FMNL1, TEX101, TGDS, ADRB1, C12orf76, MOB1B, FADS6, IPO9, NDUFS8, PSIP1, DYRK2, SNX5, HCN4, PLEKHH3, FRRS1, NBEAL2, SPTY2D1, DGKH, MLF2, PAQR7, ZNF740, GAL3ST1, KDM1A, SPRYD3, PLAAT4, TRA2B, SOCS4, ZNF114, ARVCF, PARP3, MFSD2B, ATP2B2, GLCE, CFAP53, GABARAPL2, BKGD, SIGLEC15, EIF3I, DENR, FIGLA, TRIB2, ALLC, BEST1, RERGL, SCN2B, ZNF568, TDRD7, ELOVL7, SFXN4, VSIG1, MRPS14, BCDIN3D, LHX8, KLK1, CCNC, H3C11, CDIP1, SS18L2, LTF, PYCARD, UCP3, SPMIP2, GJB6, GNAS, ELOVL3, MCFD2, IL9, IMPDH1, PEF1, CD99L2, HNRNPD, FANCD2OS, CFAP54, BIVM, DDX60L, SNAPC3, CC2D2B, WDR43, CNGB1, SPATA20, SAP130, TBK1, PIRT, PRKAG1, DARS2, CHMP5, APCDD1, PXMP2, WDR55, DYNC2LI1, ZNF549, PTPRZ1, ASB7, ARRDC5, NAIP, ACADL, RBM33, MMP2, SLC49A4, SYNJ2, UBAC1, CSRNP1, MRPL21, CAPN10, JMJD6, CACNA2D2, RGS20, TCAF2, PIP4K2B, ZNF250, TRAF5, PPP1R1A, PGBD2, POTED, PAICS, ACSM6, CCNT2, ZUP1, DSC3, COXFA4L2, FBXO2, NXF1, PDCD11, CYB5R5, JCAD, CCDC169, TMED7-TICAM2, GTSF1, CLCN4, ZFP36L2, MFSD1, PMM2, SYBU, VRK2, OR6P1, CNIH1, TDRKH, SLC25A15, FAM199X, CCDC61, PLA2G2D, C6orf163, GK, PTGR1, SELENOK, NRSN1, AMFR, S100Z, MKKS, PCDH19, CDH19, ARHGAP40, EIF1AX, CASP7, LYVE1, CD1C, STRAP, TDRD3, ANXA7, MRPL30, PRPF40B, MMD, MRO, PYROXD1, IFI27L1, VXN, PLA2G4D, ZMAT2, PHF10, OR1C1, EIF2AK2, PIK3IP1, FAM114A2, ASTN1, LIPC, B3GNT2, HOMER3, MTCL3, ITGA1, LIPF, ZNF681, PMS2, SLC7A14, KCNJ3, CMTM2, PTDSS1, ANKIB1, INO80C, SPATA46, ZNF529, KRAS, EIF4EBP1, DNAJC5G, RHOBTB1, SLK, TEX36, ZNFX1, SALL3, SEC16B, MMS22L, POLR1F, CC2D2A, RHOBTB2, STAB2, SLC46A1, USHBP1, ADAP1, CCDC175, ILDR2, PRMT3, TTC13, RPL23A, TMEM182, SP110, SLC1A7, CADM3, PGM2L1, NPFF, MKRN2, ASCL1, STPG3, PJA1, EPN1, UQCRC2, KCNN4, APCDD1L, POLR3A, CLGN, KLK12, LRRC39, PCGF1, ESD, FEM1C, SRRD, DHRS7C, PCNX4, PSG1, MSMO1, USP33, ZDHHC2, EVA1B, RINT1, FUBP1, CRIPTO, CCT6A, ELP4, ABHD12B, RPL22L1, ASB5, PHKG2, PKP2, CAMK4, MARK2, DNASE2B, MRGPRG, TRIM24, HABP4, TMOD2, TRAT1, NT5DC3, ARL3, TUBB6, MIA2, RRM2B, CEP120, CXCL17, RASSF5, GMCL1, PNPLA1, INPP5D, CZIB, SLC19A2, PIGH, PCDHB1, PLA2R1, CYRIA, PCED1A, SGIP1, GRIP2, GCM1, ZXDC, KRT13, MVK, GCM2, LPCAT2, GLP2R, SLC4A3, ZMYM5, TRIM46, TRPV2, CPZ, KAT2A, DNAJC24, PHYKPL, UBE2D3, RHOD, ASB13, LCN2, BHMT2, MAP3K13, DUOX1, ARHGEF6, GOLGA1, HACD4, FUS, CGREF1, CMTM5, UBLCP1, ZFP69B, PNLIP, OXSR1, VDAC2, KAT2B, PM20D1, ATP1A1, MYEF2, GID8, SLC29A2, PADI6, CEBPA, N4BP1, CYP4F8, LETM2, TUBB, LCE1D, PLSCR4, PSMC1, TMEM72, LARP7, SIGLEC8, FAM76B, CD274, ARK2C, CTSL, SV2A, VCP, CEACAM3, DENND2D, RRAGC, ZNF649, IL10RA, PAIP2B, ZNF790, TIMM17A, KRT36, PRSS12, MCM6, ZNF705G, FXYD6, NUP88, SLC13A5, LGTN, DDX24, LIMD2, PRPS2, GCA, SMTN, GLRA2, PAX8, SUN3, ZER1, FOLR2, TMED10, PIGB, MRPL55, RSPH14, C1QTNF7, SMCO1, NPHP1, NMNAT3, CDC42EP5, RNASEH1, CBX8, COL8A1, CD28, CDAN1, ONECUT3, ZNF146, VTI1B, DRG2, UBQLNL, PIGZ, TSPAN12, KCTD1, ANKLE1, G6PC1, SNAP25, DCAF7, SPATA9, DSP, RGPD3, RAP2A, XPOT, FBXO28, LTBP3, SNRNP200, FGFBP3, IFI6, KDM3A, IGFL3, CIB4, SLC38A2, SOHLH2, ZGLP1, HHIP, SF3B6, COMMD2, CCL8, TMEM170B, SPAG5, ZSWIM8, XRN2, ALG1L2, CASKIN2, MSANTD4, CD3E, ZSCAN2, EDA, NTPCR, MRE11, ZIC5, PLEKHG4, TRAPPC3L, LLGL2, CLN5, CCR8, HHIPL2, MXD1, GDE1, FAM25C, PLAA, KLHL40, SRSF9, MXRA5, SP3, BPIFA3, ATP1B3, TMEM63C, CILK1, ZNF185, CDC42SE2, LHX3, PSMD5, MBLAC1, SECISBP2L, CBX6, GPR180, ST3GAL6, ISCU, LSM1, TG, KCNC4, MASP1, IGSF5, ALKBH1, DCAF17, SLC13A3, CARNMT1, TATDN1, C20orf96, C9orf85, VPS52, L2HGDH, RMI2, KMT5A, RFX3, CSF1R, LIAS, NUDT7, CLDN7, GFOD1, CEACAM18, NWD2, ALDH1L1, F11R, TRIM50, C1GALT1, MFAP3L, TLL1, RAB3IL1, XPNPEP2, CLTRN, SMARCD2, IRS1, XKR3, MYBPH, SYT8, CD300E, TOPAZ1, RRAGD, CLEC2L, MAK, PCDHB3, KLHL22, PRSS55, PREX2, TMEM9B, TNFRSF11A, PLEKHS1, ATP2A3, ANAPC10, GK5, DQX1, EGLN1, GSTM4, FAM216A, TBL2, NRP2, PPP2R1B, DDIAS, PSMF1, ZNF200, SMPDL3A, DPY19L1, ODF2, ZNF354A, REEP4, MON1A, JCHAIN, TTC38, TDRP, ZNF121, ZNF546, MAJIN, ZNF174, FABP7, ZNF177, TAMALIN, KIF21A, CHST15, PTCD3, ZNF746, CNTRL, SLAMF8, CALCR, STX12, GZMB, NELFB, CABP4, LYPD4, SPATS1, SLC12A3, RCOR3, ZNF80, SLC6A16, TFE3, TRPC5, ANKRD35, CCM2L, PLEKHD1, ATF7, ZNF432, SULT6B1, GLS, PRICKLE3, CENPN, FFAR4, EPS8L1, KRT24, RSL1D1, OTUD5, LRRC37B, SOS1, NSUN6, CDH16, ATF6, CELF3, NEXN, NOBOX, ZNF18, AMPD2, KLHDC2, KCNE4, NDUFAF8, SHOX2, FRS3, TSPYL4, KCNK16, PCGF2, MAOB, RNF128, WFDC9, CASQ2, IFT57, NOS2, STOML1, SPATA31E1, BRCC3, VN1R2, MYRF, TPM3, AKTIP, PLAG1, TYW2, MPHOSPH6, ANKRD12, ZFP91, MAEL, POLR2K, HMX1, PHYH, CTF1, RERG, NOL9, ASTE1, PBK, MTNR1A, TRIM26, CDC42EP3, NODAL, CST1, ATF6B, BYSL, CNTROB, NYAP1, MLANA, ING3, ZNF582, CAPZA2, SIGLEC10, NLGN4X, S100B, NGLY1, RNF7, SYNPO, ARSD, HMGCL, USP21, GUF1, TRAPPC3, ETFDH, KRTAP4-5, HERC5, BOC, HID1, RAB4A, NDUFS2, CREG2, GABRA5, ROPN1, MTPN, OR5AC2, DYNLRB2, SRRM2, HLA-C, HTR2A, KDM5C, CYB5R4, USP50, JUP, TOPORS, DRP2, BCAP29, NTRK2, MAP2K4, DHX16, CEACAM19, BCO2, BEAN1, ADCY10, SSUH2, DRAM2, RIMS3, PRSS48, SLC38A10, TMEM200A, CASS4, UFL1, C1QTNF2, ELN, SOX30, ART5, ADORA2A, NOS3, NAA50, NSFL1C, AIFM1, CEP295, NAGS, CABCOCO1, CFAP70, GMNN, KCNN2, GPR20, PROX2, BSPRY, CRYGB, XKR7, FKBP3, ACVR2B, F5, VAMP3, NDUFAF5, LRRC59, CCHCR1, SERP1, CCNT1, RAB26, PDLIM1, NR2C1, VWA5B1, CLIC2, RXRB, ADAMTS10, SLC24A5, RAB23, RTN4R, PIERCE1, FECH, IL13RA1, NRAS, MOG, TBC1D3B, NHLRC2, TMEM100, OSCAR, SPATA21, FETUB, ALB, FZD3, PLA2G4E, TDRD6, HRK, VNN1, ABHD5, GGT1, SLC14A1, SHISA7, CHRNB4, SLFN12L, ZNF284, PFKFB2, SLC20A1, TMEM11, ATP2B3, FMOD, SMIM21, ACSM1, MYBPHL, TXNDC8, ZNF576, DEFB123, SGCG, SPART, CA2, TMEM244, SPRED3, ATG16L1, SMN2, STAM, SMC2, KIAA1614, FN3K, YIPF7, HEBP1, HDIP1, HES6, ITGA5, CSPG5, ANXA8, TSN, ZNF827, TRANK1, SUPT20H, GSTT2, CIP2A, TCP11L2, CCL20, MRPL47, NCOA7, ZNF594, CIRSR, ZNF831, CXADR, EAF2, GHITM, CCND2, FBH1, MAGED2, TGM6, OR10G3, CELA3B, MPDU1, MLH3, SLC36A2, PRMT5, SMIM3, ZNF732, SNRPB2, GTF3C6, ERI1, PKN1, WDR26, FDFT1, CABP5, OR2A2, RSL24D1, THBS2, ATP5MC2, WDR41, HSPA14, SACS, TNS1, PTPRU, ZNF221, RTP2, DEFB107B, CFAP45, PCNA, TBC1D15, CDC37, NT5DC1, ID1, SLC9A6, ZNF639, HLA-E, NLRP7, NPEPL1, FAM107A, PIK3R1, TMEM69, MILR1, ENDOD1, ABCE1, SLC27A5, UBAP2L, CD79A, GPRIN3, SPMIP3, DPYSL4, THEM4, IMPDH2, TRMT10B, LRPPRC, NDRG2, PDK1, CEP290, PHGR1, SLC34A1, LTAP1, PUS1, DEPDC1, MNS1, LIN54, SKIC3, TRPV3, SIGLEC14, NKAPD1, SLC22A4, ZNF317, ALS2CL, SHOC1, SLC12A7, RPL19, ECHDC1, NMU, TCL1B, LHFPL1, KRTAP26-1, OAT, TCERG1, ZSCAN5A, XPO5, NBL1, KLHDC7A, LMO2, RPS8, S100A9, EXOC1, KLRG1, PLD3, PARD6B, HMGB3, TTN, SH3BGRL2, CRYGS, HPS1, CACNG4, PXT1, GALM, TP53INP2, TXNRD3, CDH9, LRRC71, KCNJ10, ABCA12, MYOZ1, ZNF2, EXOC8, PSMD2, CD48, CES2, SLC38A7, AMZ2, SELE, RTL1, CLCN2, HLF, EFCAB5, FAM149B1, ZNF567, TMEM67, EHHADH, URB1, IL12RB2, CNR2, CCL5, SLC5A1, PPFIA4, WFDC2, FAM209B, PSMD9, COL2A1, MRPS18B, FBXO4, RAB5A, ATXN3, ALDH1A2, ZNF335, CD2, PKM, ATOSA, EXOC7, JAGN1, SERPINA1, DNASE1L3, CEACAM5, UTS2B, C1R, GPR137B, CEPT1, SPANXA2, ZNF365, ATG4C, PSD4, SEMA3C, ACOX2, LEUTX, TRDMT1, JAM2, SCLY, SKIDA1, NUS1, NAT16, CERKL, DOK3, SRBD1, RHEBL1, PLRG1, SPCS2, OLFM2, ACTR6, PDIA5, TBX18, IGFN1, TMEM151A, GNPNAT1, HNRNPF, TBATA, IL17F, TMEM178A, LTN1, BTF3L4, SLC39A8, RBMY1F, CD40, SLC5A8, TSPAN13, IFNLR1, SNX7, MMD2, ANXA2R, TMEM254, SMG7, INKA2, ROPN1L, EMC10, ADRB3, NMT1, AIFM2, DEFB121, EXOSC8, NPHS1, LSM6, C10orf120, TMEM71, RABL2B, MORF4L1, CCR6, SYT6, B4GALT2, SEMA5B, MEGF10, UFM1, CYTH4, MAPK7, KPNB1, LRRC25, TPGS2, ZNF711, GNB1L, MFAP5, ELFN1, CAPSL, EEF2K, LGALSL, CBY2, CCDC144A, MZF1, TUBB1, NHEJ1, APPL1, OPN1LW, ARID5A, TPD52L1, ANKRD16, CCDC167, SQLE, FAM186A, ABCA9, IL21R, TICRR, SLIRP, OR4K15, RUNX1T1, KEL, TP53BP2, CYP27A1, DACT1, RACGAP1, ZNF644, PLAAT5, SLC44A2, BATF2, ZNF596, CDRT4, SELPLG, RCBTB2, SYS1, EIF4E2, REST, EIF4G1, BMPER, PCDH11X, QDPR, LIX1L, GPR107, CDC37L1, APOL3, GLI4, CHST1, ZNF154, ZNF107, RNF212, GJA8, PCLAF, CD83, C12orf71, ATP5F1A, ZNF583, ZSCAN31, RMI1, ATOH8, ANG, C3, CFL2, WIPI1, SCNN1B, MRPL15, ATP13A2, DCK, FUT2, ENTPD1, TXN, PIK3CG, LRRN2, GUCY1A1, SERBP1, HEATR9, ADGRL2, BCL3, ZBED8L, KYNU, SPINT1, SLC35D1, TSPAN8, YME1L1, SLC25A51, MEFV, UAP1, SLC8A1, PPP1R42, TNNI1, ARHGAP11A, PHPT1, ZFP62, TRIM27, GPAM, AKAP19, WNT7A, POTEC, ZNF74, ZNF484, IMMP1L, ALDH5A1, IL12RB1, DISP1, FRMPD1, BMAL1, RAPGEF2, FOXC1, NDEL1, CHST13, WNT2B, FAXC, MPZL2, SMARCE1, POU3F1, AASDHPPT, KITLG, ZFTA, LRRC42, ZCCHC4, FDXR, XIRP1, RAB37, MIIP, SPINK4, SNAPC2, EFHC1, HNRNPH3, HAS3, NPTXR, CD209, FYB2, SH3RF2, H2BC18, CALHM4, TBC1D21, GIPC2, SLC6A4, LRCH3, NLGN2, CPNE5, CDH26, CPT1C, ABCC8, ARHGEF35, XPA, ELOF1, CCN4, ACTR3C, IKZF5, ANKRD24, CHMP4B, CCDC174, CEBPE, NOL8, PEX3, PPFIA2, ZFYVE26, TRIM29, AVP, BCAP31, NDUFB4, NDUFA12, NOC2L, NCSTN, KYAT3, SLC6A15, SRARP, ABCA3, ACVR2A, PNP, OR2Y1, NCF2, TSC22D2, DZIP3, FLRT2, RSRP1, ABHD4, NRIP1, ME3, NDUFAF7, SENP6, KRT3, RAB27A, CYP4F12, SERTAD1, C7, TLCD5, NRSN2, FMR1, SMIM7, HMGXB4, CEACAM8, DSC2, LTBP4, ROS1, PIGP, ADGRF1, PAK3, ETV3L, MNX1, PDE5A, RNF167, RAB5IF, BMAL2, PLPP3, UTP25, HPRT1, UGT3A2, RAD52, CPNE9, LY75, SPG11, LRRIQ3, RB1CC1, DCST2, HELQ, ALMS1, MTMR7, DHX9, ETNPPL, HYCC1, CDH22, FGD5, IGFBP5, BNC1, TET2, PLPPR2, FUT3, MPC1, ASCL4, SYVN1, FSCN3, METTL14, DNAJC7, VASP, WDR54, KLK4, TXLNB, ARL13B, PBLD, MMP28, LRRC49, HJURP, BPIFB6, CSAG2, TM2D3, DPYS, NCDN, ZNF687, DRICH1, SRP9, NRK, URAD, PLA2G12B, TBC1D7, TREML2, PGBD5, SERPINA6, GAL3ST2, CYB561D2, FN1, CPTP, COX11, PALMD, EN1, ACR, CFAP206, ITGA3, RIMS4, SULT2A1, SYT14, HACL1, TFAM, LRRC8B, ZMPSTE24, MAEA, ETAA1, MIA, RCOR2, RUNDC3B, RNF20, SSX1, MIOX, THOC7, C18orf63, ZNF273, ZNF462, YIPF6, IGIP, VIPAS39, ZCCHC24, ITGA10, LMO3, C3orf70, ALDH3B2, ALX3, PON2, PTPN5, SNAP91, CASTOR2, CD46, CBLN2, GALE, FGFBP2, STRA6, TRIM59, PIGF, PTPRF, AP1S2, CNDP2, TBPL1, NPPA, RALGDS, MAP1A, ITGA4, PET117, CAGE1, RNF144B, ATP13A5, MINPP1, SNX31, FAM81B, GLRX3, GPR156, CDC20B, LIN7C, PTS, SYNE4, ARL10, MOSPD2, STK31, PATZ1, STXBP5, PKP1, FAM187B, APBB1IP, PPDPFL, TP53RK, RPS17, GTF2A1L, CMYA5
